Paper: PMC5342111
Source: Rummagene, which extracts columns of genes from supplementary tables. Genes are given as human symbols even where the study used another organism, and not in the table's order.

Column: oncotarget-07-71686.nxml--Gene
Caption: clinically available investigational drug either directly or indirectly targets the gene, as previously described [**5**]  Top five most common mutations by cancer typebreastMAP3K1PTENMAP2K4NF1colon adenocarcinomaPIK3CAATMBRAFNRASLung adenocarcinomaEGFRKDRHGFLung squamous cell carcinomaCDKN2ANOTCH1OvarianBRCA1BRCA2KITGlioblastoma multiformePIK3R1Endometrial cancerKRASFGFR2Kidney clear cell carcinomaMTORHead and neck cancerATRNOTCH2
Genes (98): FGF19, EGFR, AKT2, MDM2, JAK1, RAD50, BRCA1, PTPN11, AR, SRC, CDKN2C, AKT1, SYK, PTEN, ABL1, JAK2, NTRK3, SMO, NOTCH2, CDKN1B, ABL2, NPM1, DDR2, PIK3R2, BRAF, PIK3CA, CDKN2A, FGF3, GNA11, CCND3, ATR, FGF6, CCND1, CDK6, FLT1, CCNE1, MYCN, CCND2, NTRK1, MAP2K4, CSF1R, HRAS, KDR, TSC2, MPL, AKT3, ESR1, GNAQ, CDK4, CHEK2, PDGFRB, HGF, TSC1, BRCA2, DNMT3A, NF2, MAP2K2, BCL2, FGF10, RET, FGF4, MAP2K1, ATM, NRAS, NOTCH3, FGF14, FGFR1, FGFR4, FGFR2, IGF2, PDGFRA, AURKB, CDKN2B, NOTCH1, RAF1, KRAS, PTCH1, FGFR3, NTRK2, MET, FLT4, EPHA3, MAP3K1, PIK3R1, STK11, DOT1L, TOP2A, IGF1R, JAK3, KIT, ALK, PIK3CB, NF1, AURKA, MTOR, BAP1, ARAF, FGF23

Column: oncotarget-07-71686.nxml--Cancer_type
Genes (22): MAP2K4, NF1, KIT, NOTCH2, BRCA2, NRAS, FGFR2, MTOR, EGFR, PIK3CA, ATM, BRCA1, HGF, CDKN2A, MAP3K1, ATR, BRAF, KDR, PIK3R1, PTEN, NOTCH1, KRAS
